Gene lists read by software from the paper's tables and supplementary files (Rummagene). Names were converted to human gene symbols, whatever the organism studied; row order is not kept.

Genes (17): AIM2, CASP1, IL18, IL18BP, IL18R1, IL18RAP, IL1R1, IL1R2, IL1RAP, IL1RAPL1, IL1RAPL2, IL1RN, IL33, IL33R, IL36R, IL38, SIGIRR
Column: main.nxml-Table_1-Unnamed_0; main.nxml-Table_2-Unnamed_0

Genes (22): AIM2, CASP1, IL18, IL18BP, IL18R1, IL18RAP, IL1R1, IL1R2, IL1RAP, IL1RAPL1, IL1RAPL2, IL1RN, IL33, IL33R, IL36A, IL36B, IL36G, IL36R, IL36RN, IL37, IL38, SIGIRR
Column: main.nxml-Table_3-499_patients

Paper: PMC11543642
